Source: Rummagene, which extracts columns of genes from supplementary tables. Genes are given as human symbols even where the study used another organism, and not in the table's order.

Genes (5): COL2A1, MATN3, MATN1, MATN4, COMP
Column: humu0033-0144-SD1.pdf-3-Gene
Caption: diseases due to a variety of unusual clinical and/or radiographic features (detailed in Supp. **Table S1**)

Genes (5): COL9A3, COL9A2, COMP, SLC26A2, MATN3
Column: humu0033-0144.nxml--Gene
Caption: We identified COMP mutations in 37 patients with MED (**Table 3**)  COMP, MATN3, COL9A2, COL9A3, and SLC26A2 Mutations Identified in 53 Patients with Clinical and Radiographically Confirmed MEDCOMPMATN3COL9A2COL9A3SLC26A2

Paper: PMC3272220
